Source: Rummagene, which extracts columns of genes from supplementary tables. Genes are given as human symbols even where the study used another organism, and not in the table's order.

Genes (39): ATP5F1A, H2BC12, HMCES, H3C1, PKP1, HSPA5, TCHH, HRNR, H2AC4, TUBB2A, HSPA8, DSG4, EEF1G, TUBA4A, EIF4A1, PURB, DDB2, RPSA, ANXA2, TUBA1B, TUBB4B, HSPA2, HNRNPH1, ALB, VSIG8, LAP3, SELENBP1, SLC25A6, H2AC11, DCD, LDHB, PPIA, SFN, SERPINB5, LRRC15, LGALS3, ATP5F1B, HSP90AA1, GAPDH
Column: can-23-3046_supplementary_table_s8.suppst8.pdf-0-Entry_name

Genes (18): YWHAZ, RPL12, RNH1, NME1, PKM, RPS3A, RPL14, LCN1, HSPB1, RPS8, NACA, PKP3, LYZ, H1-3, RPS18, ALDH2, NCCRP1, SUCLG1
Column: can-23-3046_supplementary_table_s8.suppst8.pdf-1-RPS3

Paper: PMC11063688
